Source: Rummagene, which extracts columns of genes from supplementary tables. Genes are given as human symbols even where the study used another organism, and not in the table's order.

Genes (5): ENPP2, LPAR1, LPAR2, LPAR3, LPAR6
Column: jpm-14-00968.nxml-Table_1-Gene

Paper: PMC11433306
